Paper: PMC11318145
Gene lists read by software from the paper's tables and supplementary files (Rummagene). Names were converted to human gene symbols, whatever the organism studied; row order is not kept.

Column: 12967_2024_5567_MOESM2_ESM.xlsx-Supplementary_Table9-Supplementary_Table_9_HERV_sequence-specific_motifs_identified_by_high_ALRW_scores_in_four_experiments
Genes (26): E2F6, EGR3, EGR4, GLIS2, HLF, KLF12, KLF17, NFYB, NR2C2, PLAG1, RFX1, RFX2, RFX3, RFX5, SP1, SP2, SP4, THRB, VEZF1, VPS4B, ZIC5, ZIM3, ZNF582, ZNF675, ZNF680, ZNF707

Column: 12967_2024_5567_MOESM2_ESM.xlsx-Supplementary_Table_15-Unnamed_3
Genes (123): AACS, ABL1, ACAA2, ADCY1, ADGRG7, ADGRL2, ADRA1A, ALDH3A2, ANGPT2, ANKRD18A, ANKRD18B, ANO1, ARHGAP25, ARHGAP6, BEND6, BFAR, BRF1, C21orf58, CCDC200, CCDC74A, CCNYL1B, CD200, CD226, CDH2, CEP20, CLEC4E, CLYBL, CNRIP1, CROCC, CSGALNACT2, CYP27A1, CYP4F12, DCC, DEFB119, DNAJC15, DPF3, DPY19L4, DST, DYRK1A, EDNRA, EIF3H, ESRRG, FBLN5, FCGBP, FKBP6, FOXO1, GLT6D1, GNL3L, GOLGA8A, GPATCH2L, GPRIN2, GTF2IRD1, HCK, HEATR6, HSBP1, IFT27, IFT43, IGFBP7, KALRN, KANSL1, KIF21A, LRP2, NBPF1, NBPF12, NCOA1, NCOA3, NEK4, NOVA1, NRG1, NRG3, NT5C2, NXF2, OPN1LW, OR1B1, OR4N2, OTUD7A, PARVB, PCBP3, PEX2, PGA4, PKD2L2, PLCXD1, PSG8, PTPN20, RAB23, RAB3GAP1, RASA4B, ROR1, RSPH4A, RWDD3, SCART1, SGCG, SHANK2, SLC14A2, SLC2A14, SLC47A1, SNTG2, SPAG11B, SPDYE10, SPDYE18, SRGAP2B, ST18, STK32B, SVOP, TACR2, TBC1D3C, TBC1D5, THOC3, THSD4, TLCD4-RWDD3, TSHR, TTC29, TTLL9, TUBA8, USP51, VWA3A, WNT11, XKR9, ZDHHC11B, ZEB2, ZNF595, ZNF658, ZNF875
